Gene lists read by software from the paper's tables and supplementary files (Rummagene). Names were converted to human gene symbols, whatever the organism studied; row order is not kept.

Genes (15): CDC42, MYO9A, MYO9B, OPHN1, PLXNA1, PLXNB1, RAC1, RHOA, RHOBTB1, RHOBTB3, RHOQ, SH3BP1, SRGAP3, STARD13, STARD8
Column: supp_jcb.201202094_JCB_201202094_TableS3.xls-Sheet1-Unnamed_0; supp_jcb.201202094_JCB_201202094_TableS1.xls-Table_S3-Unnamed_0
Caption: Supplemental Material

Genes (66): ABR, ARAP1, ARAP2, ARAP3, ARHGAP1, ARHGAP11A, ARHGAP15, ARHGAP17, ARHGAP18, ARHGAP20, ARHGAP21, ARHGAP22, ARHGAP23, ARHGAP24, ARHGAP25, ARHGAP26, ARHGAP28, ARHGAP35, ARHGAP4, ARHGAP5, ARHGAP6, ARHGAP8, ARHGAP9, BCR, CDC42, CHN1, CHN2, DLC1, GMIP, INPP5B, MYO9A, MYO9B, NF1, OCRL, OPHN1, RAC1, RAC2, RAC3, RACGAP1, RALBP1, RHOA, RHOB, RHOBTB1, RHOBTB2, RHOBTB3, RHOC, RHOD, RHOF, RHOG, RHOH, RHOJ, RHOQ, RHOT1, RHOT2, RHOU, RHOV, RND1, RND2, RND3, SH3BP1, SRGAP1, SRGAP2, SRGAP3, STARD13, STARD8, TAGAP
Column: supp_jcb.201202094_JCB_201202094_TableS1.xls-Table_S1-Unnamed_0; supp_jcb.201202094_JCB_201202094_TableS1.xls-Table_S2-Unnamed_0; supp_jcb.201202094_JCB_201202094_TableS2.xls-Sheet1-Unnamed_0
Caption: Supplemental Material

Paper: PMC3514035
